Gene lists read by software from the paper's tables and supplementary files (Rummagene). Names were converted to human gene symbols, whatever the organism studied; row order is not kept.

Genes (5): ADRB3, FASN, GAPDH, LIPE, UCP1
Column: mmc1.docx-0-Gene
Caption: Supplementary data 1

Paper: PMC8463910
